Paper: PMC11443248
Gene lists read by software from the paper's tables and supplementary files (Rummagene). Names were converted to human gene symbols, whatever the organism studied; row order is not kept.

Column: can-24-0970_supplementary_data_suppsd.pdf-5-Target
Genes (8): GRAMD1A GRAMD1C NPC1 SREBF2 SREBF1 OSBPL9 GRAMD1B HMGCR
